Gene lists read by software from the paper's tables and supplementary files (Rummagene). Names were converted to human gene symbols, whatever the organism studied; row order is not kept.

Genes (5): HAVCR2, GAPDH, LGALS9, DNMT3A, EZH2
Column: or-42-06-2655.nxml--Name

Paper: PMC6859457
